Paper: PMC7821743
Source: Rummagene, which extracts columns of genes from supplementary tables. Genes are given as human symbols even where the study used another organism, and not in the table's order.

Column: Table_2.xlsx-Control-GeneName
Caption: signals compared between the IL-37 and control samples is shown in Tables S1 and **S2**  Click here for additional data file
Genes (1612): MLLT3 KIAA0232 VTI1A HHAT FRMD4B SNRK MTHFR SHOX2 TMEM63A BAG4 CDK5 THAP9 SPON1 FZD5 ZDHHC5 BNC1 GOLGA6L4 MARCHF10 MARVELD2 NEDD1 UBTD1 RFC1 CHD1 IQCE UBE2V1 CTTNBP2 CCDC186 CNTLN ZNF827 THUMPD1 RBMS3 GPATCH2 ROCK1 EDN2 RBM27 ZBTB47 FDX2 ONECUT1 FKBP3 EXOSC6 FHIP2A LINGO1 MPZL1 SH3D19 ABCA7 VEGFC AK3 TIRAP SLC16A3 PLTP ELOVL6 IKZF4 EIF3A ZNF595 ZNF710 GOLGA8R CAMSAP2 DCUN1D3 TULP4 AFDN NARS1 NBEAL1 OXCT2 E2F7 ABLIM1 TMEM131 EMILIN2 RGPD8 NUFIP1 GTF2H5 GABPB1 METTL25 MIS18BP1 CCDC102A ST3GAL2 B3GNT3 ZNF518A ZRANB3 TBCCD1 ITSN1 ZNF668 FAM169A ZNF850 GALNT4 ANKRD30A SYNJ2 GPALPP1 FRMD8 KIF21B GEN1 EHD4 ZNRF2 ADIPOR2 ZNF714 TOP2A DBNDD1 PYM1 API5 CYP2U1 SMG6 ACTN1 NPIPA5 GIT2 POLK REEP3 ZNF213 TIGD2 SEC62 CCDC66 NCLN MTRR EPG5 SLC35A5 KMT5A RAVER2 CLMN OGFRL1 POP1 LMO7 ZNF627 ZNF554 WHAMM KIF1C ZNF333 TACC3 MYCL LIG4 ZNF644 PBRM1 ATP2C1 MUC13 FAM111A RBBP6 EPB41L2 MXRA8 METTL6 INSIG2 TMEM51 BCL7C SLU7 HS3ST3B1 KCTD3 ZNF407 LPIN2 R3HDM1 STARD10 PGS1 KIRREL2 TATDN3 LRTOMT ACER3 RHBDD1 CPQ SDE2 DHTKD1 TIFA SPEG TIMM17A SETDB1 SNX2 CCDC144A CNTNAP3B C18orf54 HEATR6 ZNF497 ARHGAP22 NR2F2 ZSCAN30 GATA6 FSD1 ZC3H13 AIFM2 SMARCA2 CEP192 INHBC RAD17 ALPK2 CD276 ZNF593 CDC27 CFDP1 PEAK1 INTS14 TRIR TBC1D9 TXLNA ZSCAN22 KBTBD8 FHL3 SYNJ2BP PPP2R5A MRPL54 PIGV CCDC18 COL13A1 FOXN3 ARHGEF10L ERCC6L2 RIOK1 ANKRD1 CLMP BTBD1 CHCHD3 NCOR1 ZBTB1 ZNF70 PCMTD1 SMG7 FKBP5 BMP6 GPRIN2 PRDM10 INO80D UACA PCDHGA7 PSME3IP1 MAML2 PELI2 WDTC1 CCBE1 CTSC BDP1 DDX20 TNRC6B ZSCAN26 SLFN11 ATP6V1C1 ZNF101 C1orf74 HPF1 GALNT5 FAM234A PRNP OXSM C15orf61 WASL SAA1 STK16 ARHGAP21 EPHA5 IST1 LARP4 KCNG1 TAOK2 BCL10 THSD7A TLK2 ARID1B GRK2 DNAJA1 MAP3K20 BPTF POLR1D DLGAP3 HYCC2 ARL13B ADAM10 TBC1D14 ZSCAN29 MAN1A2 SLC71A1 MAP7D1 ARAP3 ZNF609 KCNMB3 CLN3 MYO10 NBPF20 PDE4A SLCO3A1 APOL1 PCNX2 ZNF652 PRKD2 FANCM ADGRB2 DYNC2H1 PIAS2 SYNRG DNAI7 SH3PXD2A KIF5B CD70 VLDLR SCNN1D ZYG11A SIPA1L1 CHGB TIPIN PEX13 GBX2 ASH1L AGO4 SLC23A2 RASGRF2 CASP8AP2 POMK EXT1 ZNF621 DCDC2 TSFM ARHGAP11A E2F3 COL4A3 IGF1R STEAP3 GATA3 ZBED6 TNRC6C KIAA0319L TMTC2 ZNF646 PAX9 HOMER1 TLR1 RUNDC1 PTPRS NANP KDM5B TOP3B PPP1R9A DUSP7 CETN3 PTGR3 NAPEPLD ZMYM4 ACTR5 GZF1 ACCS MRPS12 UFL1 ZNF585B QRICH2 MAP3K9 IFIT5 ARHGEF26 NISCH ZCCHC2 RBM38 ABHD13 U2SURP EXOC5 FKBP8 RBFOX2 WDHD1 MOB3C BIRC6 ARAP1 MRPL45 ADAM23 EEF1AKMT3 ARNT2 STEAP2 CHD8 NSD3 ELFN2 PHF12 CD38 WIZ SCAPER AMOTL1 PMS1 CARF ZNF777 UBALD2 NSUN3 NMNAT2 GLI2 AUTS2 ATAD5 SH2B3 POTEF MSRB2 CYP4V2 MATN2 DAPK3 KATNIP PXMP4 ZFP3 BDKRB1 ADNP HAUS3 STRN ZKSCAN3 MFSD6 EXTL2 CEP250 SMC6 NECTIN3 SPOPL ASCL5 TTC33 ASB18 ZBTB40 FAM32A ARAP2 GPRIN1 ZMYND11 CHAC1 SH2D4A STK40 CCDC159 TENT4A DHX15 FBXL19 EPS15L1 PARP9 LGR6 ZC2HC1C TRAPPC2L NDUFAF7 ZYX MACF1 TMEM97 HERC1 CAPN2 CRLF1 AAK1 HDGFL2 USPL1 UNC93B1 CSNK1G2 KIF5C MRPL15 ZFP41 MARS2 KIF2A COG7 CLIP2 ANKRD24 ABHD3 ATP2B4 EEA1 GPC6 UBXN7 ZC3H18 LAMA3 MESD TTC3 C14orf119 FBXO34 PMM2 NDST1 PLCB4 C2orf69 SKA2 PRKCE NVL HASPIN OXR1 TSPAN15 RRP12 MTCL3 BTBD7 NR5A2 RSL1D1 PRPF38A ABHD17B LYAR SLC35F2 TRIP12 FRG1 FBXO33 DDHD1 SPTBN1 KANK2 ANKRD34A IFI16 PARD3 SETBP1 MTDH TSPAN11 MIOS NUP160 PTPN14 ZNF747 DNASE2 DCTN2 RNF126 KLHL25 RAPGEF2 ZNF141 MAP9 CBARP ALDH7A1 ZNF124 CLSPN RNF6 TICAM1 LRPAP1 ELOA ZNF362 KIAA1328 MDM4 PPME1 SCLT1 SLFN5 LSM3 FAM111B ARHGAP17 ADAM22 ARID1A NOTCH3 CEP290 GATAD2A RALBP1 ITPRIPL2 RRP15 C1orf116 ZNF579 HOXC6 ZFHX4 BCL11B FIZ1 MUL1 IER3 AFAP1L1 PRDM11 CCSER2 MTARC1 PNN TTN ZNF461 PGAP1 FMN2 CDK11B NBR1 DDX54 UBN2 PTPRG PITPNA SLC10A4 SLC4A7 TMX3 POLR3GL MED13 GATA4 HIC1 RGL1 SLC45A1 CPSF2 R3HDM2 BMPR1B AGPAT4 NBPF11 LEO1 DYRK4 ZNFX1 FBXO21 FUT8 PLCH2 PRCC RWDD1 ZNF518B CWF19L2 MICALL1 TPRG1 SIGMAR1 FAM177A1 CHERP ZNF586 ARID5B ZBTB42 SAMD12 POLR3F MON2 RNF111 DOCK5 CRKL TRIM33 CBY1 GRIK5 RAB11FIP2 AJUBA SLC26A2 AGAP1 C5AR1 USP48 ZNF443 CLINT1 ATP2A1 FAT1 ZSWIM1 AP1AR DGCR2 MTNAP1 PHACTR4 PALM2AKAP2 KDM3A MAX ZNF507 NTRK3 P3H3 CCNYL1 ICAM5 CSF1 SIRT1 HIRA EXPH5 MEF2B ZNF19 CEBPA HS3ST6 BMP8B C1orf52 MNAT1 NR1D2 ALG11 PRKAR2B TBC1D31 NUP98 PALB2 HAT1 SEC14L4 ZNF546 DNAJC16 IQCH RPUSD2 KLF7 TTYH3 IFT54 PDIA3 VANGL1 HLX RFFL PPIP5K1 SLC6A15 ZNF551 B3GALT5 BAZ2A ADGRB1 CLU MATCAP1 NAT10 PIEZO2 ZC3HC1 RAB5IF PLBD2 PRRC1 RAB22A ZCCHC9 JPH3 CAMK2G MAGI1 SNAI2 PDCD11 SPON2 TRMT10A UGGT1 TMEM169 ALKBH8 HOXC9 WTAP INA SIX4 TAF15 SHTN1 RRBP1 ARID4A KREMEN1 ZBTB14 SDC3 ELK4 DCP1B ABHD15 BMPER MARCHF8 SEMA6B EVI5 ZNF517 PPP1R15B ADAP2 HYLS1 WDR27 TLE4 KIF20B ELP3 PARD3B KMT5B GPATCH3 RETREG3 FARP2 MIDEAS MINDY2 ZSCAN12 AP3B1 HELZ2 FIP1L1 KAT6B EPB41 PARD6G TBC1D4 DNAAF4 EYA4 ARSK MAP3K11 DTX4 SZT2 ITPK1 IRS1 AP1B1 ZNF696 TBC1D2B CLEC2D CWC27 SLC38A12 GLIPR1L2 ALDH1B1 TTLL5 DRD1 MBOAT1 CAMK2D N4BP2L2 SANBR C1RL ANO5 TRIML2 PCSK7 MYO6 DNMBP KCTD1 FBLN5 IKBIP GRHL3 ATAD2B RALGAPA2 KEAP1 DVL1 MPHOSPH8 THAP1 CACNA1G BEND3 GABPA SLC29A4 PEAR1 OTUD1 PHRF1 SLC43A2 KIF11 PAG1 AOC3 DHFR2 UBR5 ZFP91 DPH1 ERAP1 CDH23 TBC1D12 CWC15 MPRIP ZNF750 PGPEP1 MTFR1L ACER2 ZNF699 LUZP1 KIF14 MARK3 AP4S1 VPS13C UTP15 RSRC2 SOBP RIN2 FAM110A SLC35B3 TMEM242 ZFPM1 NFIX LATS2 TAF1C BARX1 ZSCAN20 EFNB3 UPF2 C10orf88 RAB35 TROAP ZBED8 TATDN2 PLEKHM2 ATP8B1 RPGRIP1L DRD4 RAP1GAP SWT1 MAU2 SAFB2 CCDC9 PLA2G12A RADIL ANKRD63 USP24 VWDE WDR7 ZMYND8 TMCC2 ETV4 CAMK2N1 GOLGA8M SLFN13 RBM7 TAF3 CFAP263 IFIT1 SCN9A OSGIN1 HARS2 CCDC88A PER2 KDM3B MSX1 PALD1 BARD1 SEC22A NSUN2 TMC6 BIVM RBBP8 CCNT2 PPP1R18 USP13 GSPT1 STK32B STX16 SGK2 ZCWPW1 BAHCC1 TMBIM1 PLCE1 TTC4 MPC1 SOX17 EP400 HABP4 DHX16 RAD50 FAM20C AMN1 TMEM116 MIB2 ZNF823 NMNAT3 NUDT18 SRGAP2B EDRF1 CMIP HERC2 AADAC TGIF2 EPS15 OSR1 PPP1R8 TDRD7 PALM UBE3B ZNF703 NBPF8 SYNCRIP OSBPL2 ARFGEF1 CEP89 HIRIP3 KMT2C RP9 ASXL1 ZNF133 PCDHAC1 PLD1 TSC22D2 ASIC2 CSNK1G1 ZFYVE26 CFAP46 SLC27A2 ACACB FAM187A HDIP1 GNL2 FZD7 ARHGEF16 NCOA5 MEIS3 COIL IPO8 LIAT1 AKAP9 TDP1 ATXN1L H3C7 PPFIBP1 MYO5B CDNF ILF3 H6PD CCDC191 RFX1 NCOA1 CTIF KAT6A SBK3 ARRDC2 DFFB GMIP UBTD2 TMEM43 ANKEF1 SMAD6 SLC4A1AP PHF23 CEP126 PPP2CA PIAS1 IREB2 PCDHA5 TBL2 SLC41A2 HK2 DYRK1A CDV3 CEBPB KRTAP5-1 NSF ZNF768 PCNT ZNF32 CAST ZNF223 FAM120B USF3 SRBD1 MBD5 CCP110 ANKRA2 DCPH1 PPP4R1 CLCN7 FOXJ2 THNSL1 DHX57 SMC4 CFAP53 PCNX4 KCNAB2 INHBE RC3H1 ZNF506 LMTK2 SCAND3 DNAJC8 CTDSPL2 SNRNP48 UTP23 WDR33 INKA2 KCNJ2 MKKS ADGRE2 LYSMD1 ZNF565 MYOCD MRPL1 BATF3 PYROXD2 HPS4 EVPL THRA QSER1 ANP32B PEX26 GOLGB1 CSNK1G3 PIP4K2C WDFY3 NIPAL4 RBM20 RXRB MAPK1IP1L NDUFAF2 ARHGAP12 AMBRA1 KLHL2 TMEM267 BRF1 LARGE1 TIPE1 THAP4 PPP1R7 CDK13 ESS2 CDPF1 GFOD1 NOP16 CSPP1 TLN2 NAA38 BRMS1L TMEM50A DMKN PHLPP1 GPATCH1 SLC8A1 ZNF23 TNFSF12 ADARB1 SIX5 PIK3R2 ZNF117 ADAT3 DNAH7 TMEM248 STAU1 KBTBD7 GAL3ST1 COL4A2 VCPIP1 ATL2 ALCAM ATAD2 PEX11A USP31 RICTOR PAN3 TRNT1 USP4 ATP8B2 ME3 SYTL2 BAZ1A NUP210 DST ORC1 IFT81 BOD1L1 DUSP8 REXO1 NEFL LCA5 FOXK2 SEMA7A LSM14A MBLAC2 ZNF384 PRELID3A KLHL21 GREM1 TAF2 PLEKHA7 HDAC4 DIP2C TBC1D24 BUD13 CPLX2 ZNF510 HBEGF KCNA7 LDLRAP1 PWWP2A TPRA1 NPIPA7 ZNF233 QNG1 BMF ARHGAP42 TCAF1 TRIM27 HECW1 PHF20L1 LMBR1 SLC16A9 RPP25L SUDS3 IQSEC1 BICRA CALML4 ACOX3 CCDC43 EPN1 DUSP18 DNMT1 WAPL SLX4 TARS3 KIAA0586 ZDHHC23 RBM23 PCLO PRR11 BRD4 ZSCAN31 GTF2F1 AKAP8 JDP2 CCSAP ADRA1D ZBTB10 MSH6 PLXNA1 STAT5A N4BP1 ECE1 TECPR2 B4GALT6 PTCD1 CLIP1 PCDHB2 MRC2 ZNF174 IMPA2 PDE4DIP SAMD8 RASA3 GNPNAT1 PUM3 PTPRK TUT7 NAPG NBPF9 IQCC EZH2 ELOVL2 CNOT12 FZD3 MTSS1 ROCK2 SRRM1 ADNP2 NDC80 FAM43B RABGAP1L STIM1 CENPF SEC24B GATA5 ANP32E COL4A4 DDX56 OXLD1 NPC1 DEGS1 MTIF2 HOXB7 SMARCA4 NCOA2 GAREM1 ZNF383 C1QL4 LRP3 BBX PAQR4 DDX55 FBXO10 ANKRD18B NINL FITM2 ENAH SON NBN MSC ANKRD17 ERC1 C16orf46 NPBWR1 PLEKHF1 OTUB2 UBXN11 POGLUT3 LRRC8E YLPM1 ZBTB4 NINJ1 SIAH2 PARG FOXD1 TK2 RIGI CHD6 SLC12A2 HOXB13 ZSCAN9 PELI3 RFX7 RBM6 INTS6 SPAG1 NSL1 STRA6 SARM1 DNAJC7 SCO1 ASPM ASPH CDCA2 PCDHGA6 SLC35E2B TEX55 CC2D1A PRKAR1B CCDC117 PHF14 DYNC1LI2 ABLIM3 ATP7B HRNR NPIPB6 EED ZNF408 MRPS35 GOLPH3L LRP6 SNIP1 RETREG1 ZNF484 SPATA2L SLC10A5 NEK4 ZNF396 SOCS7 RASSF8 RAPH1 DHRS12 BAIAP2L2 FN3K INHA P4HB PHETA1 MDC1 SMC3 ZBTB41 OR6V1 HTR1D WSCD1 SH3RF1 UIMC1 RIMS4 SEC31B MLLT1 LNX2 NCOA6 ZNF485 OGDH APOL2 SORBS3 PAQR5 MEPCE ZNF713 SMIM15 TPGS2 TMEM129 GLCCI1 STPG1 MARK1 FRS2 MKRN3 ZNF326 TBC1D23 TNS1 ZNF697 RCAN3 PES1 SPSB1 DNAI4 CCDC14 TRIM26 PLEKHG3 TP53BP1 SLC39A3 CDC42EP1 GSC VPS53 SLC2A3 SCARB1 SMARCC1 LRCH1 WASF1 DLD NDRG3 PTPN21 FAM117B RMI1 DSC2 TRAPPC8 FASTKD3 CMTM1 RAMAC ALX1 LCMT2 CACNG6 SSH3 MED26 IFT140 FYN WDR81 XYLB TENM3 MFAP3L URI1 SMAD7 TRIB1 SALL2 FAM50B SETD2 PRR36 MALT1 RREB1 KANK3 A4GALT STXBP4 GSKIP C21orf91 MBTPS1 VGF RERE RUFY2 PTPN11 ABCC1 PPIL2 ROBO1 BEND7 CRK ZNF30 ZHX1 ZNF175 GPATCH2L LRFN3 SLIRP TRIP11 SGTA ISYNA1 ZC3H11A GALNT2 POU2AF3 JUND NDE1 SLC16A11 RNF4 DSTYK CORO2A TNK1 RABEP1 TSPAN17 AFF4 PPP2R5D FBXO42 KCNC4 CYP4F3 OSR2 CADM1 ZNF280D EVL HARBI1 ZNF232 MARCHF2 UBXN4 POGZ CCDC146 PCDHGB2 CEP135 THRAP3 NOP58 PPM1B RARA SIK2 CDH4 CAAP1 SIRT4 CALCB KCTD10 CDK19 ZNF773 RAB8A ARK2N ADIPOR1 CNST PIK3C2B SPRED1 TBC1D3H FAM222B LRRC47 INHBB POLR3G SEPTIN11 PSEN2 NFIB ACSF3 GNAQ RNPC3 SMC5 ZNF248 DCTN6 TOP1 C17orf100 CITED4 SIN3B PODXL SHROOM3 SYNE2 SMCHD1 BAZ2B HAND2 TAS2R5 CLPTM1 DYRK2 TSSK6 VAV1 MTMR4 KIAA0753 FOXC2 PLEKHG4B SAR1B ATXN7 ATXN7L1 SATB2 LUC7L2 BMAL2 TTC28 TCF7L2 SGMS2 CEP128 C1GALT1 MSANTD4 WRN SETD1A RUNX1 SLF2 WNT2B CCNJ SPIRE1 SALL4 KNSTRN JHY EPHA2 ITSN2 SP110 CDK17 ZBTB11 DISP1 CCDC82 FIGNL1 RSF1 KLF9 MANF CDK12 ACAD9 CDC123 CAVIN2 SRSF4 MDN1 APBA3 NBPF10 DAB2 ZNF865 PRKDC RDX GPR75 HAS2 METTL21A PIP5K1A ADGRL2 PHF13 MRPL34 VWCE THEMIS2 NXPE3 FEM1A BTG1 SNPH EXOG NUB1 PLOD1 AGGF1 METAP2 SLC30A4 POLR1A ZNF3 SLC12A7 LETM2 SPATA18 TJP1 FRAT2 ATF7IP2 LONP1 TENT5A FHOD3 NFKBID RNF213 CYTH1 CHAF1A RGS12 SLC12A6 FNDC10 SPEN APBB2 CEP104 TEX2 GRB10 BICD1 SLC35A4 NAGLU ZNF226 CUX1 SFMBT1 SLC30A5 JMY KNOP1 ID2 ARHGEF11 TENT4B ZCCHC7 KTN1 STX18 TRIM44 ZNF234 DRC8 F2RL1 TMEM150C CABIN1 NIN RTF1 BMPR2 HOXC10 PGRMC2 ERLIN1 ZNF24 ALMS1 ATAD3B MANEA FSCN2 CACNA1H PPFIA3 LIMA1 RNF2 SOCS2 VKORC1L1 MIMS1 DNTTIP1 DCLK2 MECR CEP83 ZNF592 GTF2A1 MC1R NUDC TAB2 ZCRB1 CDC34 ATXN2 ZNF862 UPF1 LAMC1 SRGAP2 SNAPC1 SNX18 TRAF5 CHD9 DMXL1 PDE3B SDHAF1 PML NKTR HHEX LACC1 EIF3J THADA YAP1 AEBP2 DHX33 ACTR1A CIT CAMK1D ZHX3 FKBPL LYSMD4 SH3BGR ZNF236 METRNL ARHGAP11B FYCO1 CHD3 PASK RIMKLB IP6K1 VPS18 MAGI3 FOXA3 SBNO2 ZBTB8A GOLGA4 UBE2O ZNF567 PTPN2 MRPL33 CLGN WDR25 SSC5D SLC30A6 HOXC5 KIF23 EMP3 INPP1 ZNF267 EXOSC3 PPIG ELL WBP1L EVI5L METTL15 TUT4 PDXDC1 ABCF1 ZNF516 CEP85L

Column: Table_2.xlsx-IL-37-GeneName
Caption: signals compared between the IL-37 and control samples is shown in Tables S1 and **S2**  Click here for additional data file
Genes (1277): EBF4 USP48 SIKE1 ASB8 TMEM79 TAF11 RPL37A DIAPH1 B4GALT6 RHOU SOS2 BTBD3 MCM3 RASD2 TUBG1 SLC9A5 DNAJC13 MITF ZNF280D PLTP NDUFAF2 DMXL1 PRR12 PTGER4 MAPK8IP2 NET1 OSBPL11 NEK11 TMEM178A NHLRC2 RBM27 UAP1 PLCE1 ZNF609 RIOK1 ACTR5 POPDC3 CDKN2C TXLNA NPIPB6 CHD4 SLC1A4 EVI5 CFAP44 RPS26 EIF2AK4 CUEDC1 ECE1 BDNF CACTIN KCNAB2 DUSP10 ARHGAP23 ORC2 AMIGO1 NCBP3 PADI3 D2HGDH DCDC2 RNF185 LIPT2 UCN PRORP C1orf226 CEP63 MGLL C5orf24 DOP1A SMCHD1 SLC8A1 MAML2 VPS26A ZNF619 ICE1 UBA2 ABTB3 LNPEP PRKD3 MAP4K4 SAMD8 LMO7 PALM3 KDM4A PCYT1A ARHGAP12 DNAJC10 NOS1 IL15RA SNRNP27 KSR1 NPIPA3 PIP4K2A KCTD1 PARVA PARD3 ZNF438 TMEM242 C14orf93 DNAL1 RAB36 VAX2 VWCE ZG16B ICAM5 KIF18A CCNYL1 ZBTB21 CHD1 ANKMY1 NUP153 PPP2R3A ZBED3 POTEF LRRC8C ETV5 MSRB2 NIN ADGRB2 PHIP NVL METAP2 PRPF40A SCAF8 SCHIP1 ATP6V0E1 ARHGAP32 RNF103 SETD1B HIVEP2 CARD10 SBNO2 BRPF3 ZNF620 DOCK7 DZIP3 NMNAT1 DMWD MAP3K9 ITSN1 POLQ ZNF576 BCO1 SPSB1 RRP15 CTNND1 CDIN1 CABLES1 ALOX12B CFAP20DC EXT2 FKBP8 BCL7A FASTKD1 NUDC DAAM1 CNNM2 RASAL2 PANK4 CLDN14 BAHCC1 SLMAP DHRS4L2 PLEKHG3 PANK1 SPEN RNF214 MTPAP ABHD15 GPSM2 FOXO3 RRAD EPC2 SASS6 ZFR PPP2R2C SNX33 GRIN2B CDK8 VAMP2 TRMT61B HYAL2 CACNG7 THAP4 TIGAR SLC49A3 WDR7 IFT70A OAF ATP11A SMN2 SKA2 SENP5 PTPRM YBX3 ASB13 RIOX1 ARID4A KCNK1 FAM32A KMT5A GSTCD EMP3 C2orf15 USP47 SYNJ2 C3orf80 KPNA6 CDV3 MMS22L SUCO PTX3 FAM13A PAQR8 MAP6 FBXO46 EP300 PROS1 KIAA0586 CKAP2 PRKCE SATB2 CCDC18 ZBTB48 TAOK3 SREK1IP1 TRIM44 SNX1 SLC18A2 CENPF ODAD4 PCSK6 ANKRD30A PNO1 NBPF9 PLEKHA5 TMEM184C ZMYM5 GSC RAB27B ITGAV ACACB HS6ST1 KMT2A MYLK SNX29 ZNF205 NPIPA7 PALS1 CAMK2D POGLUT3 EPB41L2 ZNF215 TCF19 SWAP70 CHAMP1 VAX1 ARL13B ARL3 SNAPC1 PHETA1 PRP4K MLH3 PPIG EPAS1 ADRA1D ZW10 CHERP SMIM20 B3GLCT RHOBTB1 ZNF236 ZNF532 COG7 NDUFA10 BDP1 ZFP62 SCAND3 SIRAL2 MYO18A ETV6 AMMECR1L NSUN2 PPP2R5D MKI67 GABPB2 SPATA7 C11orf24 BLOC1S3 ZNF780A BRD4 SEMA4G ARFGEF3 RACGAP1 SIN3B CACNA1H RAB10 BTN2A1 KCTD10 PPP1R7 MLLT1 APBB1 ZNF771 SELENON PARD6A BBOF1 ADGRE1 DOCK10 ERAP1 SLC16A13 FGF12 MSMO1 SETD1A ATP6V1G2 MTMR6 MYH10 SFMBT1 KIF17 SHROOM3 CALCOCO2 OXTR MCOLN3 CREB5 AGAP4 KLF2 SOX18 CRNKL1 CHST3 BCAR1 FTO ARL14EP BRSK2 CCDC181 SLC35G2 F2R MTREX NGF ALG10B LZTS2 IKZF4 HSPD1 TMPO COX10 ZNF19 ANKS1A UFL1 KAT6B ILRUN KIAA0319L KIAA2013 POLR2D PSORS1C2 SAFB2 NSD2 DUSP3 TMEM169 JDP2 ZFPM1 LCA5 RERE MINDY2 TTC3 CRAMP1 WTIP PRDM15 AP3D1 RNF19B CAPZB WNK1 FOXA2 RAB8B TAOK1 ADCY7 GIT1 KCNJ11 PLEKHO2 TTYH3 NXPE3 RTF1 CARD8 SPECC1 C16orf46 IFNGR1 OS9 IL11 PTPN21 HYCC1 RBM8A PARP11 EYA4 ARID2 WIPF2 METTL15 RALGAPA1 PELI1 ARHGEF28 ZNFX1 IGF1R MDN1 ZNF304 CHD6 SDC1 ASNSD1 KIAA1671 ITSN2 UBLCP1 LRP6 MIS18BP1 ROCK2 CRTC1 AFG3L2 CMTM1 PPFIA1 CCDC102A GJC1 ZC3H4 RNPC3 PCDHGB2 TACC2 ZBTB20 URB2 SPNS2 C1S ANKFY1 PDZD8 TMEM186 BORCS8 PHRF1 COG8 MSX2 ARHGEF1 B3GALT6 GREB1 SLC35A4 FIRRM IGSF3 NECTIN3 THAP11 BICD1 ZNF502 MOCS2 ENDOD1 NEBL FANCF DNALI1 ACBD5 NCAPG ADIPOR2 KIF5B UBALD2 NBPF1 RGS10 ACER3 NUCB2 PPIP5K1 CYTH2 SYDE2 ERGIC2 P2RY6 SNX14 ZNF836 HAUS3 PKN2 PPP1R9B ZDBF2 ATF7IP CMTM3 ANKLE2 QSER1 SPOCK1 TAF12 SMAP1 TASOR2 COX14 PDXDC1 RNF168 RAB23 GOLGA8A CKMT2 ZMYM2 ZSCAN29 URI1 ROCK1 CHD5 UPF1 FCF1 NAV2 OPA1 DCTN2 MCIDAS SRGAP2 TMX1 APP CWC27 MRM3 MBNL1 SMIM12 FAXC GREM1 CCDC144A ANKRA2 MEIS2 CLINT1 NFATC2IP POLD3 WDHD1 ZNF451 CDRT4 WDR88 SPA17 FIP1L1 KLHL22 ZNF248 ZNF592 TBC1D12 ZNF140 SLC4A1AP TSKU TCF7L2 TIAM2 AMOTL1 NBR1 PGS1 ZNF507 WWOX RBM23 NSRP1 EARS2 SLC25A28 MAP3K10 OTULIN RSBN1 ECD CREBRF FRMD4B IL37 METTL18 HECTD4 ZC3H18 GNAI2 OTUB2 AGGF1 MBOAT2 WDR43 ZDHHC1 ARL4A KDM3A DYRK1B MGAT1 SLC30A9 RMND5B PDCD11 MAML3 COL12A1 TNPO2 UVRAG ARMC5 FJX1 EHBP1 MRPL27 ARHGAP10 ARID1A COMMD6 KLHL29 LRRC27 CD2BP2 FRA10AC1 DST MESD WIPF1 NDUFAF1 CHMP6 PHC3 HERC1 ASPNAT ZNF628 TMEM97 CHST15 DNAH7 RFX7 WDR72 DIPK2A ARRDC4 SPRED3 SPRED1 RABEP2 DNAI4 PDE10A GPATCH2 IVD EPHB2 SYCE1L HNRNPCL2 KIAA1143 TM7SF3 HECA RIMBP3C FAM171B SLC35E2B TTC9 FBXO48 RBM20 SMIM10L1 LMF1 LRRC59 ZNF468 MPRIP CYLD HS1BP3 SVIP PPM1A TSLIG3B LYRM7 ATP13A2 ASPM MED10 MYO9A LARP1B EIF5B ANKRD9 HOXD9 SYNE2 MARK1 DRC9 ARHGAP21 MAPK11 SIX5 IKBIP BLOC1S6 OSMR SLC45A1 NAA15 NDC1 API5 SLC38A7 AP1AR FAM53B CUL3 TUBB6 CNOT9 DHRS7 GORASP2 PID1 ZNF567 HOMEZ PARD3B NBPF14 MATN3 AMD1 TRMT5 SDF4 ZC3H8 ZCCHC10 ATP23 LNX2 UPF2 SLC25A24 ASXL2 TMEM131L YES1 ARL2 ZFHX2 HOXB6 FBF1 EIF4G3 RAB3GAP1 TRIOBP BLTP1 COPS9 ST3GAL2 CANX HMGN3 SLK PDE3B FARP1 SYT9 FOXK2 GPRIN1 ZFP36L2 PTPN13 PAWR PPIP5K2 SPP1 ESS2 ESF1 VPS72 CHD9 SYNCRIP MFSD8 MAPK8IP1 PIBF1 YLPM1 NUP50 ALMS1 SRBD1 QTRT2 LARP7 WDR33 RAB11FIP2 HNF1A BCAS2 PBX1 ZBED5 ZNF787 SPTBN2 DNMT1 FAM168A SPAG7 PROSER1 DHX33 KCNA7 GPR160 BUD13 INTS13 TBC1D14 ZFP1 ZNF195 HPS4 CHGA USP32 USP31 MED1 RABEP1 SCMH1 ATAD5 GOSR1 PPP6R1 PAFAH1B1 HTR1D MYO9B PXYLP1 PPP1R13B LRRC42 PCIF1 GBF1 OGFOD1 NCOA5 DNMBP NCKAP5 ZNF749 LPCAT3 CEP295NL NOVA1 NCOR2 ZNF891 PSMD1 UTP15 SETD7 RABGAP1L COIL CETN3 KMT5C FOXP1 CNST RASSF6 AMOTL2 MICU1 EVC2 LEO1 GJA1 SIAH2 ZDHHC14 BMPR2 SLC66A3 MFAP3 METTL8 CLPTM1 DLGAP3 SETD5 BRCA2 EGLN1 TCEA3 MBTD1 ZSCAN9 OGA TRAF5 ERC1 ZNF506 TFPI CENPE SLC16A11 CDA SHANK2 ADAT1 ARHGAP22 PRR14L SLC16A6 CYB561D1 RHBDD1 SLFN5 KCNJ2 AFF4 HEMK1 ACTR8 DIO2 ASAH2 RAD50 ROBO1 C1QTNF6 TLK1 FAM177A1 ATP6V1E1 PDPK1 MFSD6 ISL2 PDPR ASF1A NAB2 ZNF791 NBPF10 CAMKMT COQ8A ANP32A TERF2IP BAZ2B SLC16A1 FANCI SPATA13 TNS1 MARCHF8 RARB PPP4R1 RHNO1 TCHP IL10RB KIDINS220 ROR1 ZNF326 GOLGB1 SYTL2 VANGL1 USP25 LDAH NKPD1 CHD2 RICTOR CDC50A DUSP16 MGA INSR RCAN3 PTCHD4 TERF2 PRKCH AEBP2 KDM1A PDE8A MXRA8 TNNT1 KPNA3 ARL4D CCDC34 ZBTB14 CD2AP DOCK9 POTEM PSEN2 METTL2A CCDC91 PER3 DDX46 OTX1 APLF LACC1 GIN1 WDR53 FAT4 GEMIN6 LRRC37A3 VPS13C GLI2 IFNAR2 NEURL1B DENND5B ZC2HC1C CCDC66 CSNK1E ZNF821 FBN2 PKD1L2 CEP128 ENO2 ARID4B NEO1 R3HCC1L ANKRD55 PIK3IP1 BLM TIMM17A SRSF11 IFT88 C1RL HLX SEPTIN11 CHFR SPAST PODXL2 PACSIN2 ZNF773 WDR75 UTP14C STIP1 SAA1 PHF12 DDI2 FAM227A PHF7 HSPA12A TACC3 MTCL3 NAGLU ZNF91 KPNA5 KIF3A GAS2L3 BSDC1 BMS1 SMG8 NUF2 C1R NECTIN1 MUCL3 PPP5C ZNF71 AJUBA MANEA ZNF823 KIAA1614 USP38 BMPR1B SLF1 STMN1 MARCHF4 DZANK1 SMG7 NBPF11 TSPAN5 JHY ANKRD36C LIMCH1 BTN3A1 RBM26 DYNC1I2 NADK TTBK2 SLAIN2 BET1L PIK3R2 RALGAPA2 PIP5K1A DAB2 CPLANE1 CEP350 UBR2 GRK3 UBE3B GOLIM4 DYRK4 DICER1 PGF GATAD2A BKGD SCAF4 PALLD CLPTM1L ITPRIP THBD LIN9 MAP2K7 TMEM50A GTF3A ZFAND4 SCNN1D SGMS1 TAF1B NDC80 MLXIP RSPRY1 C1orf159 GGA2 FCHO2 PLD1 TMF1 ZNF516 ARHGEF16 JAG1 TFCP2 FAM222B TRPV3 MOB3A INTS12 SMARCA4 CLSPN ZNF225 TMA16 KIAA0753 ARHGAP44 SS18 NMT2 PEX13 PLXND1 TNIP2 FAT3 KIF14 HIPK1 SIX1 B4GALNT2 SH3BGR SNPH CDCA8 TLNRD1 TAF4 UBE2Q2 ANG INO80D PRRG2 GLCCI1 NCK2 C1orf115 NXT1 TAF8 GGTLC2 IQCK CCAR1 PM20D2 RBBP6 B3GNT5 ANPEP INAFM2 FEM1B ANKRD11 ZFP3 SMOC1 SZRD1 PLK4 TMBIM6 THRAP3 TAFA2 INTS6 DNAAF4 IQCC KLHL8 RFC1 MUC13 BIVM PIAS1 AGAP5 STAU1 PRPSAP2 TSFM LRFN4 ALS2 PSMG4 CALML4 TRIM36 DENND1B CCDC85A IRS1 FAM53A SLC43A2 CCDC191 PTPRH RILPL1 NR2F6 PUS10 HPS3 FGF2 ARL6IP5 MSANTD2 SLC9A1 DNHD1 TMEM138 EEA1 ZDHHC7 SERINC2 PCSK7 ZNF594 EXOC3 CEP85L CCSER2 SPART COL4A1 JAZF1 RAD51B CCDC9 CCDC126 CDC42BPA MAD2L1BP SIX4 BFSP1 ZNF384 PRKCZ SBK2 ZBTB4 AKAP1 EMSY SSH2 ARID1B UGGT1 MTF1 PROCA1 RIPK4 WASF2 CNOT10 CTSC EIF3F TAF1C VPS37B EPOR KIN RPS6KA5 CDK11B MSH3 CCNJ TGIF2 CTCF SLC30A4 TP53BP1 INTU PRDM13 NDUFAF7 KIF1B LAMC1 NR5A2 YAF2 PCGF2 TNK1 GATA3 TSHZ1 TMEM52 ARHGEF11 MAML1 SEC22A FUT8 DUSP22 P3H3 RASGRF2 OBSCN PBRM1 MYO5A FAM110A BIRC3 BNC1 TBC1D1 KLF17 ZNF292 LUZP1 DDX50 YTHDC1 SH3YL1 BCL2L11 ZNF654 PXDN FZD7 NFIC LIG3 FANCE SCRN3 YME1L1 GPATCH1 CAMKK1 USP8 DNAJC21 ZNF765 ZNF471 SPATA2L OTUD1 PRICKLE2 HOXB2 MTIF3 WNT11 BRD7 DSTYK NEMF SLC12A4 DHX29 HCN4 SH3BP4 RASSF7 LYRM2 ZSCAN2 CDH2 KANK2 HELB MYPOP BPTF ADAMTS7 ST3GAL5 CFAP263 HASPIN SMCO2 ZNF772 AHI1 TAF4B POGK SOS1 IL4R RTN4RL1 UIMC1 MAP3K7 RAP2B C6orf89 DNAAF10 METTL13 CDK12 MARK3 TTLL5 CEP164 EVL IL12A TENM3 PHF13 YWHAH PARG PTPN11 DDX23 CDK5R1 CTDNEP1 CEP112 GIGYF2 TCF4 RFESD RAI14 CARD6 WAPL RGPD1 ATF6 LGR6 CTTNBP2NL SEMA7A C14orf132 S100PBP DDX24 DCP1B CDC16 PCDHGA2 FYB1 NAA16 FOXJ2 NEK3 MNS1 TEX264 ERBIN ZNF805 SLC25A33 APOLD1 MCM9 RASA2 GOLGA5 MYPN MIDEAS PITPNC1 SFSWAP RAB32 SP140L CPSF7 FAM149B1 KIF6 ACRBP SEC23A CEP295 OSBPL8 DDX6 DLGAP5 UBE3A DRC10 SLC39A11 ATP2B1 ZBTB2 CDH4 KATNIP AK7 GTF2A1 C17orf100 USP4 TMED8 WLS PEX11A

Column: Table_1.xlsx-Control-Associated_gene_name
Caption: m6A peaks or signals compared between the IL-37 and control samples is shown in **Tables S1**  Click here for additional data file
Genes (152): SNIP1 NAPEPLD TXNDC11 GLCE TPM3 ARHGAP26 NSL1 STX6 ALG1 MACROD1 CYLD PTPN2 TFPI EHBP1 AMH MVD MAP2K5 SCAPER TYK2 OTULIN BAMBI CADM1 ACSF3 HOXD10 MCPH1 PLEKHH2 PDGFA SIK3 RAB11B PON3 NARS2 RGL4 MIS18BP1 CMSS1 SLC9A3 SON WAC RCN1 TRAF3 ZDHHC23 ZNF598 FAM149A TMEFF2 MYO5C CCDC112 NSMCE2 CDK20 PRPF40A ANKAR REXO1 PEAK1 MTHFD2L GGCT HSP90B1 PRKCSH MZT2A LMBRD2 PTPRN2 CLDND1 SSRP1 MATN1 NEMF MLLT6 ERICH6 ACACA DOCK8 SPOP AP3B1 GGA1 CKLF-CMTM1 CTCF ATAT1 NEIL3 ZNF407 KRT86 NDUFAF6 CDH8 MINDY2 BMAL1 ASAP1 SYNRG CCDC124 CIRBP ADGRL1 ABHD17A PPP1R12A VCAN ASGR1 SLX4 C5orf22 CCDC88B PLEKHM1 ERI2 MICOS13 HERPUD2 TLK1 VPS9D1 ZNF862 IGF1 KCTD3 SHB TLE3 SNX29 RBM25 HEXD PITPNB OCEL1 VTI1A DBN1 BPTF BNC1 CHAF1A DLGAP1 DHX38 ODF2L METAP2 EIF4E SNAP25 TPR HECW1 COL6A2 CCDC33 WIPF2 KCTD10 NNT SLC25A16 SEC23A SLC30A6 POFUT3 SLC25A46 CACHD1 DLG5 FAM81A ZFPM1 ZSCAN30 ZNF627 TNXB NUCB1 ATG12 MYCBPAP TNIP2 RAB4A TRIM39 ALG11 MAP3K9 COLEC11 CDIN1 NBPF9 ITFG1 ANAPC13 SEMA4B DDX27

Column: Table_1.xlsx-IL-37-Associated_gene_name
Caption: m6A peaks or signals compared between the IL-37 and control samples is shown in **Tables S1**  Click here for additional data file
Genes (123): CANX CZIB NBPF9 DNAH5 SLC38A6 SENP5 PCSK6 ALG12 ZNF675 KIF23 HERC2 CHRNA5 ZNF516 CLMP PRKCH SCAF4 CDK3 CCDC138 PRKD3 ZBTB35 COBLL1 GGCT SDCCAG8 SLC9A8 SLTM FTO ZRANB3 POFUT2 PCID2 FBXL18 TCHP ZNF267 BRMS1L CCDC66 ZNF76 SRP72 PTPN2 TMED2 GOLM2 ALPK1 NBR1 ACSF3 INKA2 PCSK7 ENTPD5 HDGFL3 PSD4 DNAJB4 CTR9 CD2AP S100PBP NCBP3 DDX6 ZMIZ1 FGF11 PLEKHG4B WDFY3 SDIM1 ZSCAN30 FAM228B SRP19 N4BP2L2 KANK2 ANKRD55 WDR48 FCHO2 HNRNPUL1 CDIN1 IGF1 MRPS9 SECISBP2L BLOC1S6 MYEF2 SYCE1 SLC35H1 KCNQ1 CEP76 ANKRD28 CCDC127 ATG3 MYNN WDR59 SLC16A13 TENM3 LIAT1 COX17 INO80D CCAR1 TRIM52 THOC1 SLC30A7 NDUFB4 EIPR1 FRA10AC1 TNNT1 PRP4K PRDM2 FAM193B DST PRPF40A TMEM42 LRRC75A TRIM8 THSD4 CLIP1 TTC17 DUOX1 BRCA1 SRR HMGCS1 PIK3CB CTDSPL2 C1orf159 PPME1 HOMER1 CCDC57 ASB16 DTNB WNT11 DZIP3 ZNF396 STEAP1B UPF2

Column: fonc-10-526866.nxml--Gene_name
Caption: We next analyzed the distribution of m6A for both IL-**3**  Top 10 downmethylated peaksSP100LEKR1GPR1KANK1PBRM1MEFVNFRKBGRIK1AHSA2SVEP1
Genes (9): NFRKB SP100 PBRM1 KANK1 CMKLR2 LEKR1 MEFV SVEP1 GRIK1
